Paper: PMC7695639
Source: Rummagene, which extracts columns of genes from supplementary tables. Genes are given as human symbols even where the study used another organism, and not in the table's order.

Column: SCT3-9-1585-s007.docx-0-Target
Caption: Healthcare Bio‐Sciences AB imager. The source and dilution of antibodies is shown in Table **S1**  Table S1  Click here for additional data file
Genes (11): ACTB ATG5 BECN1 C3 CD63 CTSD GAPDH LAMP1 LAMP2 LGALS8 MAP1LC3B

Column: SCT3-9-1585-s008.docx-0-Target
Caption: GraphPad Prism v8.3.1 (GraphPad Software). The sequence of DNA oligonucleotides is shown in Table **S2**  Table S2  Click here for additional data file
Genes (6): C3 C5 C6 C7 C9 GAPDH
